Paper: PMC11102558
Gene lists read by software from the paper's tables and supplementary files (Rummagene). Names were converted to human gene symbols, whatever the organism studied; row order is not kept.

Column: 42003_2024_6317_MOESM3_ESM.xlsx-Figure_1d-Relative_gene_expression_for_heatmap
Genes (18): CXCL3, SPOCK1, RND1, ZC3H12A, TGFB2, LAMC2, PTGS2, ITGAV, RAC2, CDH2, ADAM9, AKAP12, JAG1, PLXNB2, PBXIP1, CXCL1, CD274, STAT5A
